Gene lists read by software from the paper's tables and supplementary files (Rummagene). Names were converted to human gene symbols, whatever the organism studied; row order is not kept.

Genes (9): GPX2, SOD2, PRDX1, GPX1, PRDX2, SOD3, HPRT1, SOD1, TXNRD1
Column: v1.xml-Table_1-GENE

Paper: PMC3341494
